Source: Rummagene, which extracts columns of genes from supplementary tables. Genes are given as human symbols even where the study used another organism, and not in the table's order.

Genes (5): TP53 TLR4 TLR2 STAT3 JAK2
Column: GHFBB-10-194.nxml--Hubs
Caption: networks showed that 54 hubs and three bottlenecks were common between these two networks (**Table 2**)  Hub and Bottleneck genes of Common network genes. Hub-bottleneck genes are boldedJAK2TP53AGTCYP3A4TLR4

Genes (5): JAK2 TP53 AGT CYP3A4 TLR4
Column: GHFBB-10-194.nxml--Bottlenecks

Paper: PMC5660269
